Gene lists read by software from the paper's tables and supplementary files (Rummagene). Names were converted to human gene symbols, whatever the organism studied; row order is not kept.

Genes (44): TAMALIN, DCC, RASSF2, SHOX2, INA, SPART, NPY, NGFR, PDGFRA, IRF4, FOXF1, SSTR2, SDC2, BMP3, NDRG4, COL4A2, BCAT1, TMEFF2, DKK2, DLX5, SFRP2, MGMT, RASSF1, SNCA, EYA2, CDO1, EYA4, ALX4, CDKN2A, FGF5, SEPTIN9, UNC5C, MAL, MDFI, ARMCX1, ST8SIA1, SOCS1, FBN1, TFPI2, VIM, CACNA1G, SLC6A15, IRAK3, THBS1
Column: 41598_2024_79252_MOESM1_ESM.docx-0-Gene_Symbol

Genes (63): APC, SDC2, FBN1, EYA4, NPY, FOXF1, NDRG4, SFRP2, IGFBP3, COL4A2, CDO1, NGFR, MAL, RUNX3, TMEFF2, SPART, CACNA1G, SOX21, DLX5, DKK2, SHOX2, SNCA, WIF1, NEUROG1, FOXI2, SEPTIN9, MLH1, RASSF1, THBS1, VIM, SLC16A7, ST8SIA1, TP73, IGF2, ZSCAN18, PDGFRA, CDKN2A, BCAT1, EYA2, SOCS1, UNC5C, MGMT, SLC6A15, RASSF2, TFPI2, ALX4, DCC, HLTF, TAMALIN, CMTM3, MDFI, SSTR2, FGF5, INA, NPTX2, IKZF1, CNRIP1, ARMCX1, BMP3, ESX1, IRAK3, SOX1, IRF4
Column: 41598_2024_79252_MOESM1_ESM.docx-2-Gene_symbol

Paper: PMC11680901
